Paper: PMC8752652
Source: Rummagene, which extracts columns of genes from supplementary tables. Genes are given as human symbols even where the study used another organism, and not in the table's order.

Column: 42492_2021_Article_100.nxml--Unnamed_5
Caption: most discriminative features were selected for each of the four feature selection techniques. Table **8**  Rank-wise lists of the top 20 most discriminative features selected by four different feature selection techniquesFeature nameF1F2F3F4F5F6F7F8F9F10F11F12F13F14F15F16F17F18F19F20
Genes (11): ATP5PF F10 F11 F12 F2 F3 F5 F7 F8 F9 MAMLD1
